Paper: PMC12320400
Source: Rummagene, which extracts columns of genes from supplementary tables. Genes are given as human symbols even where the study used another organism, and not in the table's order.

Column: BVTH_VTH-2023-000110-mmc2.xlsx-Supplemental_Table_2-Supplemental_Table_2_Leading_edge_genes
Genes (198): ABCC1, ABI2, ABL1, ACOT2, AFAP1L1, AGO1, AMER1, ANKRD37, ARHGAP32, ARHGEF17, ARHGEF5, ARMC10, ARMCX2, ASRGL1, AVEN, BCL2, BOD1, BSN, CAMK2A, CAND2, CBFA2T3, CCDC90B, CCND2, CD27, CEBPZ, CHCHD6, CIBAR1, CNRIP1, CORO2A, CREM, CRTC1, DAG1, DAPK1, DEPTOR, DICER1, DLG3, DNMT3B, DUSP12, EARS2, EID2, ELOVL6, ENTREP3, ESAM, ETV6, EVA1B, EXOC3L2, F2RL3, FADS2, FAM43A, FASN, FBXL19, FBXO21, FCHSD2, FGD5, FHL1, FKBP1A, FKBP3, FLT3, FNBP1L, FUT8, FZD6, GATA2, GEMIN5, GIMAP5, GIMAP6, GLIS2, GNAZ, GPN1, GSTK1, GSTM5, GULP1, HINT2, HMGA2, HS1BP3, HSD3B7, HSPA4, HTR2A, HUWE1, IPO4, IRF2BPL, ITGA6, ITGB4, ITPR1, IVNS1ABP, KANK2, KAT2A, KCTD1, KIFAP3, KIT, KRT18, LGALS3BP, LIX1L, LRRC1, MAMDC2, MBTD1, MDGA1, MEF2C, MEIS1, MFNG, MLLT6, MN1, MPL, MPRIP, MSI2, MYCN, MYLK, NAA25, NIPSNAP1, NOP14, NOP58, NRGN, NT5C3B, OCRL, PARM1, PCDH7, PCED1A, PDCD4, PDRG1, PEMT, PGPEP1, PGRMC1, PHC1, PIK3IP1, PITPNM2, PKP4, PLXDC2, PNPLA6, POGK, PPIC, PRDM5, PRKCE, PRKCH, PRR5, PRRC2C, PTPDC1, PTPRCAP, RAB37, RAB38, RBBP9, RBPMS, RCN2, REPIN1, RHBDD2, RHOBTB3, RPUSD4, RRP1B, RUNX2, RWDD3, SIAE, SIGIRR, SLA2, SLC12A7, SLC25A36, SLC7A6, SMAD1, SMAD5, SMARCC1, SMO, SMS, SMYD5, SNX30, SOX4, SPRED1, STXBP1, SUFU, SYDE1, SYTL4, TAMALIN, TAMM41, TBC1D16, TCEA2, TCTN1, TEK, TERF2, TFPI, TGIF1, THSD1, TLE6, TMEM106C, TMEM176B, TMEM201, TMLHE, TMTC2, TNFSF10, TNIK, TNNI1, TPK1, TRIM32, TTC21B, TTC27, TYMP, USP40, WDR19, XXYLT1, YLPM1, ZBTB10, ZCCHC3, ZMYM4

Column: BVTH_VTH-2023-000110-mmc2.xlsx-Supplemental_Table_2-Unnamed_1
Genes (67): ABCD2, ABHD5, ACTN1, AOAH, ATP6V1B2, C3, C5AR1, CAMP, CAP1, CCDC125, CCR1, CD33, CD52, CD80, CEACAM1, CEBPD, CLDN1, CLEC5A, CNN2, CPNE3, CSF2RA, CYBB, DEGS1, DGAT2, DSTN, F10, FGR, FPR1, FPR2, GLRX, GRINA, GSN, HCK, HEXB, HLX, ID2, IL1B, IL1R2, IL1RN, ITGAM, ITGB2, LASP1, LCN2, LILRB4, MAPK3, MMP8, MPEG1, MSRB1, MXD1, MYO1B, NFAM1, OLR1, PGD, PIK3CB, PLAUR, PLK3, PYGL, S100A11, S100A6, SGMS2, SLC31A2, TGFBI, TNF, TRPM2, TYROBP, UPP1, XDH

Column: BVTH_VTH-2023-000110-mmc2.xlsx-Supplemental_Table_2-Unnamed_2
Genes (45): CLEC1B, CLU, DGKZ, F2R, F2RL2, F2RL3, FYN, GNA11, GNA14, GNB4, GNG11, GNG2, GP1BA, GP5, GP9, ISLR, ITGA2B, ITGB3, LAT, LGALS3BP, MAGED2, MMRN1, MPL, P2RY1, PCDH7, PDGFB, PF4, PLA2G4A, PLEK, PPBP, PRKCA, PRKCE, PRKCH, PRKCQ, PROS1, RAB27B, RAP1B, SCCPDH, SELP, SOD1, SYTL4, TBXA2R, THBS1, TRPC6, VWF
